Paper: PMC12528248
Gene lists read by software from the paper's tables and supplementary files (Rummagene). Names were converted to human gene symbols, whatever the organism studied; row order is not kept.

Column: 13402_2025_1088_MOESM1_ESM.pdf-0-Gene_symbol
Genes (20): CIART CABYR LYPD8 IL1RAP TMEM25 TMEM26 ADAMTS13 SYT3 RARRES1 TBX15 SOX4 LIPG ANG APOA1 CITED2 SLC46A3 AIFM3 FRAS1 TLR4 SMIM22

Column: 13402_2025_1088_MOESM1_ESM.pdf-0-Unnamed_0
Genes (20): ACAT1 TKFC SCP2 SERPINA10 RIDA STARD5 MUC13 SOX9 C1RL BACE2 CXCL2 AVPI1 PNPLA7 SCLY CMBL DGCR6 EPHX2 TRIM7 LECT2 TMPRSS2

Column: 13402_2025_1088_MOESM1_ESM.pdf-0-Unnamed_1
Genes (20): NNMT UNKL CCDC3 RSPO3 KLF4 FKBP2 DIAPH3 IGF2BP3 MTTP EGR1 MPDZ GAREM1 DTNA HES6 HOGA1 CERKL PIM1 TTYH2 TRPC6 SORL1

Column: 13402_2025_1088_MOESM1_ESM.pdf-0-Unnamed_2
Genes (19): KCP MBNL2 MPC1 TFAP2A ATP11C SOWAHA RBP4 ANO1 SRRM3 PRODH2 EHD3 TUBB4A SOCS3 COBLL1 TAT TLCD1 FGL1 SOAT2 SLC35D1

Column: 13402_2025_1088_MOESM1_ESM.pdf-1-SCLY
Genes (5): CITED2 TMEM26 HES6 SOX9 TLCD1
